Paper: PMC3789092
Gene lists read by software from the paper's tables and supplementary files (Rummagene). Names were converted to human gene symbols, whatever the organism studied; row order is not kept.

Column: ol-06-02-0311.nxml--Isoform
Caption: for cell metabolism (32). The GLUT family was originally proposed to comprise 12 members (**Table I**)  The GLUT familyGLUT-1GLUT-2GLUT-3GLUT-4GLUT-5GLUT-6GLUT-7GLUT-8GLUT-9GLUT-10GLUT-11GLUT-12
Genes (8): SLC2A1 SLC2A10 SLC2A12 SLC2A3 SLC2A4 SLC2A5 SLC2A6 SLC2A7
